Gene lists read by software from the paper's tables and supplementary files (Rummagene). Names were converted to human gene symbols, whatever the organism studied; row order is not kept.

Genes (11): TYK2, JAK2, STAT6, STAT5A, JAK3, JAK1, STAT5B, STAT3, STAT4, STAT2, STAT1
Column: ijo-55-04-0805.nxml--Gene
Caption: that STAT4, STAT5A, STAT5B and STAT6 were all associated with OS (all adjusted P≤0.05; **Table II**)  Prognostic analysis of genes in JAK/STAT signaling pathway for overall survival in The Cancer Genome Atlas databaseNo. of eventJAK1Low expressionHigh expressionJAK2JAK3TYK2STAT1STAT2STAT3STAT4STAT5ASTAT5BSTAT6

Paper: PMC6741847
